Paper: PMC12660189
Gene lists read by software from the paper's tables and supplementary files (Rummagene). Names were converted to human gene symbols, whatever the organism studied; row order is not kept.

Column: fncel-19-1653109.nxml-TABLE_1-Genes
Genes (5): C3, CCL2, GAPDH, IL10, S100A10
